Paper: PMC8631454
Gene lists read by software from the paper's tables and supplementary files (Rummagene). Names were converted to human gene symbols, whatever the organism studied; row order is not kept.

Column: Table_2.docx-0-Gene
Caption: Click here for additional data file
Genes (7): GAPDH, GCLC, GCLM, HMOX1, IL18, NLRP3, NQO1
